Paper: PMC9329435
Source: Rummagene, which extracts columns of genes from supplementary tables. Genes are given as human symbols even where the study used another organism, and not in the table's order.

Column: 253_2022_Article_12062.nxml--Vector_backbone
Caption: et al. 2000 of S. cerevisiae and the human interleukin-1β (IL) (Garlanda et al. 201**3**)  Genetic variations of the toolbox-based B. subtilis strains for the secretory overexpression of the Sox (left) and IL (right) encoding genes. SP, signal peptide; DB, downstream boxpMSE3IL2+IL4pacoAIL6IL8IL10IL12
Genes (5): CXCL8 IL10 IL2 IL4 IL6
